Source: Rummagene, which extracts columns of genes from supplementary tables. Genes are given as human symbols even where the study used another organism, and not in the table's order.

Genes (232): CD74, LDLRAD1, YBX3, ST6GAL1, CYP4B1, HOMER2, HMGB2, DNAJA4, CCDC80, HSPA8, C3, MAPK8IP1, FHAD1, SGK1, SOCS3, FANK1, AHNAK2, METRN, P4HA2, PROM1, KIAA1671, DYNLRB2, BAG3, SLPI, RNF145, TPPP3, PKIB, CFD, CFAP263, MTSS1, SELENOP, PPP3CA, LBH, SLC44A4, ERBB4, MS4A8, OGA, HLA-A, ATP6V1D, PBXIP1, HSPB1, FTL, IFI27, XBP1, MUC15, SLC25A36, ID1, SPTLC2, JUN, DYNLL1, TMEM50B, CFAP276, HMGCR, CLU, TEKT1, CCDC33, NELL2, ENPP5, CDHR3, ID4, PRPF38B, KRT19, ADH1C, GSTA2, PPP1CB, HLA-C, CTSD, ALDH3A2, ANXA3, CD99, DSG2, SCO2, KRT18, ERP29, NFIC, ID3, FAU, NBL1, TUBA4B, FKBP5, SLC66A2, SAA1, S100A8, IER5, SLC23A1, MLEC, DHCR24, PIM3, HP1BP3, MUC16, KTN1, RSPH1, PPL, LCN2, CKB, TM7SF3, UBA1, CALR, LRRC10B, CDKN1A, HLA-B, S100A9, APBB1, RHOU, INHBB, SHROOM3, ABHD2, SRD5A2, FABP6, NWD1, DEDD2, PPDPF, MT2A, PSAP, WFDC2, SMC1A, RTN3, KIAA2012, TFF3, CD200R1L, ZBTB16, SCGB2A1, S100P, TRIB1, LPIN1, ANXA4, KCNE3, PTP4A1, PAQR8, CFAP53, PDE4DIP, AHNAK, SPON2, HLA-E, CDKN2AIP, LRPAP1, SUN1, OAZ1, RAB11FIP1, VSTM2L, GADD45B, KLF10, SUMF2, PABPC1, CCDC24, TBC1D8, SQLE, RIBC2, WEE1, RIBC1, CFAP126, MGLL, INSIG1, SORD, IFT140, SCNN1A, TMSB10, RALGAPA2, SRPX2, COBL, SPR, SLC6A8, PRKX, TFCP2L1, DNAJB2, PFKFB3, KRT7, CFAP45, QSOX1, ID2, LGALS3BP, NFKBIA, BPIFB1, HLA-F, RHOB, ARSD, XAF1, PDK4, ODAD3, BAIAP3, DDX3Y, CFAP144, IFITM3, RBM3, TSC22D3, TXNIP, CRLF1, DNAJB1, CLCN3, IFI6, TMT1A, CLXN, LPIN2, LRP11, VILL, NIBAN1, MTCH1, APOD, IDI1, SLC43A2, LDLR, RSRP1, ENKUR, HSPH1, CEP126, CROCC2, TOB2, CAPN2, TNFSF10, BCO2, BHLHE40, IL33, IQGAP2, CCNL1, MPC2, CNPY3, MAFF, ZBTB7A, TNFAIP2, METTL27, POLR2I, ICAM1, CCN1, NFE2L1, PPIL6, NOL6, FLNB, CFAP36, PSCA, OSBPL6, GCLC, SANBR
Column: mmc3.xlsx-Early_Resp_FOXJ1_high_Ciliated-Unnamed_6

Genes (153): HSPH1, MAP6, LDLRAD1, SCO2, ZMYND10, CFAP53, RIBC2, MAP1A, MGAT5, SERF2, LDLR, TIPE1, PPIL6, PBXIP1, TMC5, UBE2H, TPPP3, ARL3, NELL2, DNAJB1, CIMIP1, MPV17L, FKBP5, MUC16, CDHR3, AHNAK2, TMSB10, P4HTM, RSPH3, NUDC, MAPK8IP1, TSPAN1, UGT2A1, PIGR, SCGB2A1, PROM1, APBB1, UPF1, TCTN1, COBL, FHAD1, PIERCE1, CLXN, CEP126, SAA2, IL5RA, DYNLL1, TMX4, NFE2L1, TMT1A, HOMER2, HSPBP1, SPATS2L, SOD1, JPT2, HSP90AB1, ERP29, LRRC10B, OSBPL6, DNAJA4, CFAP276, RBM3, TXLNB, MUC15, ACACA, IPO11, IFT22, LRP11, SLPI, PTGES3, UFC1, CCDC180, MGLL, ENPP5, CALM1, KIF21A, SQLE, SEC14L3, ATP2A2, CKB, HLA-E, NWD1, SPATA18, HLA-F, PSAP, CCT3, UCHL1, HLA-B, DRC10, DHCR24, CFAP126, DRC1, SAMHD1, WFDC2, PSCA, SAT1, DNAJA1, DNAJB2, S100P, FTH1, HDLBP, CYP4B1, TUBA1A, HSPD1, HSPA8, CFAP144, SARAF, VWA3B, ZNF106, GON7, DNAAF11, RAB36, CFAP263, OAZ1, ERG28, ENKUR, DZIP3, MORN5, CD74, BAIAP3, TEKT1, PTPRT, IGFBP7, HLA-C, CCDC80, IFI6, TNFAIP2, KRT19, TBC1D8, CDKN1A, GSTA2, IFITM3, POLR2I, HLA-A, CYB561, FAM216B, CFAP45, CC2D2A, RETREG1, SPTLC2, HSP90AA1, LCN2, IGFBP5, RSPH1, CP, CFAP36, TUBB4B, HSP90B1, CAPS, MSMO1, MS4A8, IFI27, KRT18
Column: mmc3.xlsx-FOXJ1_high_Ciliated_Cells-Unnamed_6

Genes (13): TNFAIP2, BPIFA1, SCGB1A1, ETV6, CEACAM5, CD63, CP, IFI27, LGALS3, CYP1B1, ALDH3A1, TPT1, XAF1
Column: mmc3.xlsx-MUC5AC_high_Goblet_Cells-Unnamed_6

Genes (6): IFI27, SCGB1A1, HLA-A, IFI6, POLR2I, TBC1D8
Column: mmc3.xlsx-Interferon_Responsive_Ciliated-Unnamed_6

Genes (43): JAML, ARHGAP4, FTL, CAPS, ITGA4, BEST1, CSF3R, FTH1, SETX, LYST, UTRN, HLA-DPA1, PLCB2, CCDC88B, ADGRE5, RNF213, HLA-DPB1, CPSF1, LRRK2, SRRM2, CD74, MYCBP2, AHNAK, AOAH, TRIM44, ATG16L2, CLEC10A, TNK2, MS4A6A, CD63, JAK2, HLA-DRB1, HLA-DQA1, SIRAL2, NOP53, SAMHD1, AKAP13, HLA-DMB, FRY, FGD2, HERC1, NLRP1, USP15
Column: mmc3.xlsx-ITGAX_high_Macrophages-Unnamed_6

Genes (5): RIMS1, S100P, XAF1, CYP4B1, IFI27
Column: mmc3.xlsx-SCGB1A1_high_Goblet_Cells-Unnamed_6

Genes (13): TPRG1, ELOB, SAA1, RNF222, FTL, PRSS3, TMEM160, PSCA, FTH1, SOX15, BEST1, LCN2, PDZK1IP1
Column: mmc3.xlsx-SPRR2D_high_Squamous_Cells-Unnamed_6

Genes (29): SPRR1B, LCN2, SERPINB3, AGR2, GLUL, PSCA, HLA-A, IFI27, KRT24, SPRR3, MUC1, SLPI, TSPAN1, VMO1, SAA1, S100P, KRT7, ANXA1, KRT19, LGALS3, S100A9, WFDC2, COXFA4L3, S100A8, TBC1D8, HLA-B, IFI6, B2M, TMSB10
Column: mmc3.xlsx-CCL5_high_Squamous_Cells-Unnamed_6

Genes (84): DYNC1H1, AKNA, TMC8, JAML, RBM5, RBL2, ACTB, HLA-A, AKAP13, NFATC3, SORL1, SPN, ZC3HAV1, SYNE1, MYCBP2, B2M, FLNA, CFLAR, SLA, DIAPH1, MYO9B, HLA-F, MSN, HSP90AA1, SPOCK2, ARHGEF1, SMG1, PRRC2C, HSP90AB1, TXNIP, CHD3, DDX3X, NOP53, TPT1, ITGAL, HERC1, AHNAK, DNAJB1, SYNE2, SPTAN1, DDX17, TNF, MYH9, TAGAP, ITGA4, ARHGAP30, EEF2, NACA, KMT2A, ATM, GNAS, HSPA8, TMC6, SUN2, SNRNP200, HLA-B, ITGB2, NLRC5, PTPRC, HSPA1A, BTG1, SRRM2, HUWE1, ARL4C, TMBIM6, RESF1, ACTG1, ACAP1, GLG1, LCP2, FYB1, RNF213, RBM39, TLN1, CYFIP2, UBC, DDX5, DUSP1, TCF25, HLA-C, HLA-E, MACF1, HSPA1B, IGF2R
Column: mmc3.xlsx-CD8_T_Cells-Unnamed_6

Genes (15): TIMP3, ISG15, ARHGAP5, TYMP, GLS, APP, AKAP9, IFIT1, IFI6, RNF19A, IFI27, ATP1B1, IFITM3, IFIT3, XAF1
Column: mmc3.xlsx-VEGFA_high_Squmous_Cells-Unnamed_6

Paper: PMC8299217 (part 4 of 4)
